Gene lists read by software from the paper's tables and supplementary files (Rummagene). Names were converted to human gene symbols, whatever the organism studied; row order is not kept.

Genes (509): METTL14, POU6F2, MUSTN1, GNL3, FNBP4, NCOA5, MMS22L, PAX6, MEI1, KCNIP4, TOX3, AGO2, SFXN2, MAD1L1, DTD1, UQCC5, UGP2, BMAL1, TEF, NISCH, IGSF9B, PARK7, DHODH, FOXN4, MBNL2, PACSIN3, VAMP3, MED19, FBXL19, NCOA6, BEND4, ZNF536, MSRA, NARS2, KIRREL3, CDH2, CRHR1, SATB2, WNT3, RANGAP1, FBXO21, THRA, GALNT2, TENM2, LMTK2, H2BC21, NCK1, IFRD2, CSNK1G1, UBE3B, STK24, HARBI1, GPC6, NR4A3, WBP1L, ITPR3, SOX5, PIP4P2, MYBPC3, PSMC3, CACNA1E, BAG6, SKIC2, ITIH3, ZC2HC1C, DNAH1, RNF103, CCDC134, CENPW, PKHD1, LRRC7, PLEKHM1, CYP7B1, DNAH11, GALNT10, XPNPEP3, HEMK1, H2BC3, SPPL2C, CHMP3, NOVA2, AFTPH, UBOX5, PAX4, DDB2, ZCCHC14, SPATS2, ASNS, MRPS14, ZPBP2, SFMBT1, F2, NYAP2, MED24, LTBP2, VWA7, CD8A, B3GLCT, WSB2, MED27, ENAH, STIMATE, WBP2NL, ANKRD10, ZNF19, HDAC9, ZSCAN31, HSD3B7, CNPPD1, CADM2, PPM1M, LMTK1, FBXL4, TAOK3, TMX2, ROBO2, SLC43A3, MMRN1, HCN1, ATP5MK, CTNND1, TIMM10, TYR, MTMR3, NEK4, FAM228A, CAMTA1, GNAI2, ESRRG, MRTFA, MCHR1, MAP1LC3B, CRB1, CYB561D2, AS3MT, MFSD2B, ASIP, FAM167A, ACP2, MTMR9, PER1, XRCC6, ELFN1, ARHGAP15, HOXB7, SPCS1, GSS, NAGA, ITGA2B, VSIG10, ITIH4, LINGO1, RAPSN, UBE2L6, CACYBP, TLR4, KIFC1, SIM1, FCF1, C1QTNF7, ARHGEF15, SLC35G2, ZNF165, SERPINC1, SHOX2, SMDT1, CTF1, RGS6, FMNL1, NT5DC2, H3C6, GNAT1, BHLHA15, TAL1, PRKCA, VPS41, SPI1, ORC4, CYRIB, UBXN2A, RBX1, CHADL, IHO1, GRM5, ZNF609, TMEM33, ARFGAP2, ACYP1, EHMT2, EPHB1, NAV1, ACSS2, BRI3, SORCS3, MMAB, FAM228B, DESI1, SHISA9, IPO11, SFTA2, RPS6KL1, IMMT, PRSS16, LMOD1, GRM3, KBTBD4, THADA, ADGRB1, PMM1, EMX2, ORAI3, KCNJ3, SOX6, ICA1L, BTBD10, ATF6B, ISCA2, APEH, MAPT, CREB3L1, TMPRSS5, CTSB, AQR, H1-2, ZDHHC5, RCN1, FIGN, CELF1, CACNA2D2, NRXN1, CALN1, EDEM2, GTF2H4, NR1H3, ERI1, RSRC1, RBFOX1, GLT8D1, NSF, PCLAF, NR1D1, FAM120A, HS3ST5, PCLO, PRAG1, GSDMA, ZNF668, ZNF341, NDST3, PGBD1, BAIAP2, ZMYND10, PRSS53, SLC35H1, GLYCTK, CBFA2T3, SNU13, TRIM31, ITIH1, GOSR2, GGT7, TWF2, SLC17A3, CTTNBP2, MYH7B, GFM1, TRAPPC2L, TP53I3, SLC44A5, ZC3H7B, ALAS1, KANSL1, ATRN, ARHGAP1, ZSCAN9, EP300, ARL3, MDGA1, LRP4, TAFA1, RABEPK, CCDC54, HOXB2, BBX, RNF166, RBM6, PRSS12, BRINP3, GALNS, KCTD10, ACTN1, NOS1, NTRK2, PTPMT1, STX1B, POLR3H, SREBF2, PAFAH1B1, CSF3, TRHR, VKORC1, GPM6A, BAIAP2L1, ESR1, SIPA1L1, MMP24, MBD5, TSNARE1, COMMD10, PDZD8, DNAJB7, SLC25A17, TRPC4AP, GABBR1, CFAP119, HSPA1L, KDM3A, ARPP21, CDK10, MRM2, ME1, CLDN23, PPP2R3A, FHIT, LINGO2, NRP2, CTU2, ZNF804A, EIF2B2, LIN28B, CD40, FKBP1B, AREL1, GRIK3, RERE, CNNM2, SLC39A13, TP53INP2, IPO9, NCAM1, NOTCH4, H1-4, FAM216A, ATAD2B, REEP1, STAB1, XKR6, MSL2, PXMP4, PHF5A, NEK7, SLC44A4, PCCB, PBRM1, ZNF800, STAG1, SLC7A11, PRR14, USP34, ASXL3, CFH, GSDMB, SUDS3, UNG, ACO2, FBXO31, DARS2, ITCH, RASSF1, SLC7A8, HSPA1A, FDFT1, H2AC6, CMTR2, WDR12, ACACB, KLF11, GCC1, PCBP4, TMEM161B, MAGI1, TRIM27, ALG12, PABPN1L, AIF1, SBF2, TNXB, HFE, MAP1LC3A, DDR1, BCKDK, SHISA4, SEMA6D, ZSCAN23, ANKRD45, SNCA, SP4, CKAP5, CYP17A1, SYT16, NDUFS3, LXN, DLST, FANCL, HIVEP1, NOL4, STK17A, EXD2, CFB, METTL16, CELF4, GALNT16, CLUH, TRPS1, ORMDL3, GPR37, TTC12, WHR1, CC2D2A, ARHGAP27, STX4, SNX1, MADD, SMTNL1, SLC68A1, FBXL5, PLCL2, ASCC3, SLC30A9, MLF1, VRK2, CYP21A2, GALNTL6, CENPM, PEBP1, NT5C2, TRIM38, L3MBTL2, EMB, NUP160, DCAF5, TMEM115, TCF4, PLTP, MLH3, MYO1H, DRD2, PROX2, P2RX3, VARS1, BEND7, ZNF184, YLPM1, FN1, MTCH2, WNK2, MFHAS1, TOB2, PGF, SNAI3, LSMEM2, ELAVL2, DYNLRB1, RNF40, IL20RB, ANKK1, CTC1, PRSS36, KAT8, SERPING1, CRYZ, EIF4G3, SETD1A, SLC12A5, ERI3, LSM2, ST8SIA1, PRRC2A, FARP1, TAT, C2, PHF2, MVK, RAB27B, NEK9, NEFL, TMEM106B, ALK, BLK, SAMD3, SEMA3F, CELF2, PSMD3, ZNF391, PIEZO1, MSH5, NEIL2, CLP1, ACVR2A, DAZL, USP35, RFC5, PIGU, SYT13, BARD1, ACBD4, MEF2C, CSDC2, ZSCAN16
Column: 12711_2020_569_MOESM1_ESM.xlsx-TableS4_Bovine_orthologous_NEU-Unnamed_5
Caption: flight time, which is the electronically recorded time taken for an animal to cover **1**  Additional file 1: Table S1. Sample size, number of imputed sequence variants, estimated heritabilities and \documentclass[12pt]{minimal} \usepackage{amsmath} \usepackage{wasysym} \usepackage{amsfonts} \usepackage{amssymb} \usepackage{amsbsy} \usepackage{mathrsfs} \usepackage{upgreek} \setlength{\oddsidemargin}{-69pt} \begin{document}$${{\lambda }}$$\end{document}λ gc for each cohort used in the meta-analysis. Table S2. Validation of variants identified in the flight time meta-analysis (115 variants) in five independent docility score GWAS. Table S3. Sign test for lead variants from the flight time meta-analysis using docility score GWAS summary statistics in five independent populations. Table S4. Bovine orthologous NEU genes (577 genes). Table S5. Bovine orthologous SCZ genes (263 genes). Table S6. Bovine orthologous ASD genes (63 genes). Table S7. Bovine orthologous DDD genes (101 genes). Table S8. Significant genes in the set-based association analysis for mapping the meta-analysis lead variants to genes. Table S9. Summary of the candidate genes identified in the meta-analysis of cattle flight time (10 protein-coding genes). Table S10. χ2 test of independence for bovine orthologous ASD genes and all UMD3.1 bovine protein-coding genes in brain tissues (cerebellum and caudal lobe combined)

Genes (258): ZNF592, EPHA7, PGM3, HARBI1, GRIN2A, ALPK3, MPPED2, SMG6, PPP1R13B, CMTR2, IRF3, AIG1, GID4, VPS13C, RERE, SNX19, SEMA6D, EPHX2, IMMP2L, INO80E, PDE4B, R3HDM2, PITPNM2, TAOK2, ATPAF2, GIGYF2, ZNF536, INPP4B, SLC6A11, RFT1, CPNE8, CACNA1D, RPTOR, DGKI, KCNG2, ANKRD63, CCDC68, SETD6, PTPRK, GATAD2A, UACA, NDUFA13, PPP2R2A, OGFOD2, CHRM3, CHRNA5, RELA, DCP1A, PNMA2, DAZL, SFXN5, CACNA1I, ALMS1, KCNQ5, GRM3, EGR1, WDR73, MRPS30, KCNV1, RWDD3, SLC39A8, NT5C2, ARL14EP, NMB, FHIT, DOCK10, COQ10B, NMUR2, TAPBP, MPHOSPH9, TSSK6, DOC2A, SNAP91, DUS2, GPM6A, ADAMTSL3, ATG13, JKAMP, SIPA1, AKT3, ATP2A2, KIF21A, TMEM219, CACNG3, BRINP2, MAP3K11, KMT2E, DDHD2, FSHB, CACNA1C, FES, NAGA, ACTR5, PRKCD, RGS18, KCNA4, OSBPL3, RALGAPA2, SDCCAG8, PSMD6, ZDHHC5, RGS6, LRP1, ZBTB37, DGKZ, SCAF1, RBM26, GPR135, TYW5, FOXP1, MED19, USP38, MSL2, NDFIP2, YJEFN3, NGEF, DPEP2, CTNNA1, CACNB2, DRD2, PTN, DPYD, AMBRA1, KDM4A, CNOT1, SRR, OPCML, VRK2, CCDC85A, CLCN3, SLC45A1, RPS19BP1, CDK2AP1, HSPE1, PLEKHO1, AKAP6, RNASEH2C, NRGN, THOC7, DUSP26, IGSF9B, DAAM1, PLCH2, RASEF, CDH11, GRIA1, NFATC3, ZNF804A, KCNJ13, GABBR2, SHISA9, SREBF1, RORA, CNTN4, STAG1, NAB2, SF3B1, RBX1, SLC38A7, CUL3, NAT8, LETM2, CLP1, PLCB2, CREB3L1, TCF20, NR5A2, PLCL2, MOB4, CDH8, SATB2, PARP8, SRPK2, TOM1L2, OTOL1, SERPINC1, SPATS2L, DRG2, ANP32E, ZEB2, TRANK1, FGFR1, PLA2G15, TLE3, CALB2, EMX1, L3HYPDH, FURIN, PTPRF, DCLK3, MAD1L1, ANKRD44, EPN2, EMB, QTMAN, ZSWIM6, HSPD1, VSIG2, CILP2, HCN1, TBC1D5, MMP16, RAI1, VPS45, MDK, CHRNA3, TOX, MSRA, ERCC4, ZFYVE21, FXR1, RBFOX1, ASCL1, SFMBT1, PSD3, PPP1R16B, CNNM2, TSNARE1, TCF4, STAT6, ATXN7, NEK1, KCTD13, RGL2, SHMT2, BCL11B, RFTN2, AP3B2, SOX5, MAU2, PRKCB, OTUD7B, DNAJC19, FRK, DCN, TMPRSS5, BCL2L12, PAK6, SEC11A, NTM, ESRP2, HSPA9, ADAT2, KAT5, NDRG4, PCCB, CSMD1, PRKD1, ZSCAN2, B3GAT1, ETF1, BNIP3L, RIMS1, NPAS3, KIZ, MEF2C, CA8, CCDC175
Column: 12711_2020_569_MOESM1_ESM.xlsx-TableS5_Bovine_orthologous_SCZ-Unnamed_5

Genes (57): NRXN1, PHF2, KMT2C, GIGYF1, CAPN12, OR52M1, CHD2, KAT2B, WAC, TCF7L2, CTTNBP2, ILF2, RANBP17, WDFY3, DYRK1A, AKAP9, ETFB, CUL3, PTEN, KMT2E, ASH1L, GRIN2B, SPAST, MBD5, CHD8, SHANK2, TRIO, KDM6B, GABRB3, USP45, KDM5B, SYNGAP1, KATNAL2, DSCAM, NCKAP1, TRIP12, PTK7, SCN2A, FOXP1, ARID1B, SHANK3, POGZ, TNRC6B, MIB1, APH1A, DIP2A, SETD5, BCL11A, DNMT3A, IRF2BPL, ADNP, ACHE, NAA15, SLC6A1, MFRP, INTS6, TBR1
Column: 12711_2020_569_MOESM1_ESM.xlsx-TableS6_Bovine_orthologous_ASD-Unnamed_5

Genes (90): CSTB, GLI2, DDHD2, KAT6A, TUSC3, RNASET2, MAGEL2, POGZ, CTNNB1, FAT4, ASPM, LAMC3, UBA5, PNKP, GALC, GRIN2A, CYP2U1, SNX14, TBC1D23, DDHD1, TUBA1A, GRIN2B, HNRNPU, SPG11, ALDH7A1, MLC1, SETD5, SIX3, AP4E1, SPR, HACE1, GATAD2B, DEPDC5, AUTS2, CHAMP1, UNC80, FOXP1, PRSS12, BCL11A, MCPH1, KIAA0586, GNAO1, SCN1A, AHDC1, SLC2A1, SCN8A, PAFAH1B1, GBA2, TMEM237, AMPD2, CREBBP, KCTD7, TGIF1, WAC, KMT5B, TRAPPC9, ZIC2, TSEN54, SYNGAP1, ADGRG1, CTCF, COASY, STXBP1, GRIK2, CEP41, ADAR, ADNP, KCNA2, PURA, RELN, CA8, SLC6A1, SLC6A3, SLC6A5, DCHS1, PPM1D, TH, RARS2, TBCD, KANSL1, SCN2A, TCF20, LAMA1, ALDH3A2, NDE1, KIF7, CC2D1A, WDR62, MRE11, HIVEP2
Column: 12711_2020_569_MOESM1_ESM.xlsx-TableS7_Bovine_orthologous_DDD-Unnamed_5

Genes (9): SNRPN, GABRA5, UBE3A, FZD3, TOPAZ1, ABCA12, NDN, MAGEL2, KIFAP3
Column: 12711_2020_569_MOESM1_ESM.xlsx-TableS8_Set-based_association-Table_S8_Significant_genes_in_the_set-based_association_analysis_to_map_meta-analysis_lead_variants_to_genes

Genes (12): UBE3A, FZD3, MAGEL2, TOPAZ1, BARHL2, ABCA12, CUL3, NDN, SNRPN, KIFAP3, GABRB3, GABRA5
Column: 12711_2020_569_MOESM1_ESM.xlsx-TableS9_Genes_identified-Table_S9_Summary_of_the_candidate_genes_identified_in_the_meta-analysis_of_cattle_flight_time_10_protein-coding_genes

Paper: PMC7448488
